Source: Rummagene, which extracts columns of genes from supplementary tables. Genes are given as human symbols even where the study used another organism, and not in the table's order.

Genes (6): PAGR1, PSEN1, PSEN2, STAG1, STAG2, STAG3
Column: v1.xml-Table_1-Subject_ID

Paper: PMC13771628
